Gene lists read by software from the paper's tables and supplementary files (Rummagene). Names were converted to human gene symbols, whatever the organism studied; row order is not kept.

Genes (5): AKT1 HSF1 MAP3K5 MAPK7 MAPK8
Column: JCMM-23-3795.nxml--Target
Caption: including B‐type natriuretic peptide and natriuretic peptide A in pluripotent stem cell‐derived cardiomyocyte (Table **5**)  Roles of acetylation and methylation in myocardial hypertrophyG9aJMJD2APHF8HDAC4HDAC1/2SITR1SITR2SIRT3SIRT6

Genes (5): DUSP1 DUSP12 DUSP14 DUSP4 DUSP8
Column: JCMM-23-3795.nxml--DUSP

Genes (5): HDAC4 KDM4A PHF8 SIRT3 SIRT6
Column: JCMM-23-3795.nxml--Name

Paper: PMC6533522
